Gene lists read by software from the paper's tables and supplementary files (Rummagene). Names were converted to human gene symbols, whatever the organism studied; row order is not kept.

Genes (592): KDM4B SLC6A16 ZNF74 FMO2 SAMHD1 EEF1D MZF1 BPTF CHFR DENND4B MAP7 MSL1 DGKD LRCH4 BRD4 LSM14A DOK7 TCOF1 TRIM11 ZBTB44 RAF1 ZNF561 XPO1 TOP3B SCUBE3 C15orf62 ZNF768 MGA SLC4A9 ZC3H11A CCDC159 PRKCSH CROCC SOX12 E2F4 SMC5 PPP1R14B AGER TLR9 FOXD1 SAV1 ANKRD40 WSCD1 AJM1 RAP1A GPT TNK2 FAM171A1 BCL6 CHD1 LFNG CARHSP1 HIP1R PPFIBP2 CCDC9 SPTBN5 ZNF652 CLMN INPPL1 NIPBL LRRC14 PHIP CCDC93 REXO4 DVL1 SHOC1 TNRC6C SRRT ANKS1A MAMDC4 CCDC102A PAPOLA SREK1 DHX34 KRI1 CEP250 WIZ NLRC3 SLC22A23 CR1 HDAC5 PDS5A PER1 MITF CATSPERG EIF4EBP1 DNASE1 TASOR SH3PXD2B A2ML1 ZFHX3 ITGA10 MICALL2 ADH1B SMTN HP1BP3 CHD9 FCHSD2 PDGFRB SAMD11 PROCA1 ZSWIM8 B4GALNT4 GTF2IRD1 NWD1 EHMT1 TNS1 GDPD3 MSH6 FAM151A FBRSL1 LRRN4 TFAP4 WNK4 SLC4A11 KCNE4 KCND1 KMT2C MST1 ALOX15B PGAP6 ANKRD23 CPT1B SLC35F2 KLHDC4 COBL UHRF1 SPEN SRRM5 INTS6 UPF2 TBX18 ZFC3H1 H2AC6 TTC31 HDAC10 NIN KLF15 RERE ACADVL ZC3H18 ARRDC2 SMAD4 PHF12 GIT1 ZNF20 HEMK1 WHRN ANKRD11 PRP4K TTLL9 ZNF618 JADE2 SMC1A FOXJ1 CAPN15 SMAGP TSSK4 MPHOSPH8 PRELP CPAP ZSCAN22 STX10 NEXN PRSS53 PAGR1 GTF3C5 HSD3B7 INVS SKI TNRC18 BMPR1A RAD52 DDIT4 TRIM4 C2orf81 LCAT MICAL3 SPOUT1 TTLL11 BICRA METTL25B NPNT ADRA2C DNAH11 GTF2IRD2B IQCE ARHGAP33 ARL6IP6 CFAP251 KIAA0930 RHBDF1 STAG1 ARAP1 FAM193A ZNF358 NUP210L USP54 CIC STK38 JMJD8 PTPN12 TCF12 PCMTD2 AP5B1 INO80D TP53I13 HEBP2 CEP89 CHST12 GOLGA6L4 DIDO1 KSR1 LY6G5C CREBBP ZNF511 PHLDA3 GGCX PSMC3IP KDM6A MLANA MYO18A PLCG1 ISYNA1 BRICD5 ZBED6 GALM PHF2 CPAMD8 RBM19 NDE1 CSPP1 KCNJ14 BTBD7 NCOR1 DRD4 IKBKB MLLT1 PHRF1 PPP4R3A PHF3 FOXO4 ACIN1 FLII FTSJ3 TIGD5 CEP295NL PLA2G4B NPIPB3 KAT6A LRRC45 ZBTB17 SFSWAP RBBP6 NCOR2 PHF10 VMAC CLCF1 PLXNA3 TRPV3 PRR12 GUCA1B LTBP3 SCX CIZ1 ZNF446 CREBRF TMEM255B ZNF500 ZMYND10 TRIM8 SRPK3 CELSR1 IL32 CXXC1 RFX1 PPP4R2 ADAMTS10 LATS1 FBXO46 SLC6A9 DAZAP1 S100A4 PACS2 GPR35 PCF11 ZGPAT ADAMTS7 PALM3 RBM6 SLC6A12 JMJD6 NDOR1 DMPK JDP2 ZNF552 LATS2 RAMACL SLC39A11 RGS5 ZBTB7B HNRNPH3 ASCL5 ST6GALNAC4 RIPOR3 CDK13 ZNF70 TAF3 PLOD3 KTN1 ZSCAN29 SLC22A3 ESRP2 PHC3 PAXX MED13 EIF4EBP3 HDAC4 ITGA11 SPEG C9orf153 PRPF38B NBPF15 ZNF362 DACT3 DFFB RASGRP4 SIRAL2 DDX56 PRMT2 ATF7 MPST CFAP100 USP36 RUFY1 TRABD ZRSR2 HRC MED13L TCHP HYDIN CC2D1A CRYAB ZBTB1 SUN2 CDK5RAP2 ALX4 DPP9 BCL9L TSSK3 CCDC18 PHF21A ZNF646 CCDC66 SMG6 CLCN7 PLIN4 DMWD KIF1C SRSF4 ZNF467 RESF1 DNLZ PHLDB3 MAP7D1 MTA1 CEP131 PPP1CC PHETA1 CLN3 FOXN3 TJP3 TGFB3 HIGD1B TOB2 ACOT6 NBPF9 BOP1 ODAD3 WDR59 TCEA3 CLK3 DNMT1 SPECC1L DEK DDRGK1 SPIDR PEX6 TSNARE1 ZNF750 CBFB C6orf118 NUTM2A TRAF2 STXBP4 SFXN2 PLOD1 JUND EPPK1 ARID3A MROH6 RECQL4 NFATC3 ZXDC TLE2 TOP1MT TRIM62 SWT1 GPR108 HVCN1 PVRIG TNFRSF10D ZSWIM9 AXIN1 REPIN1 GP1BB FGF17 CEP104 TRMT61A POLE AGAP1 HBP1 KANSL1 NFKB2 ARHGAP39 BRD10 CC2D1B KANK2 UAP1L1 ZNF692 CALD1 CLASRP ZBTB46 CCDC142 TRPV1 CGN NFYA CLDN15 TBC1D2 MYO9B CCDC146 MCRIP2 VCAN KRTAP5-1 MAZ ZNF276 HP C19orf47 PKN2 NANOS1 IL18R1 MID1IP1 KMT2D OGFR MKNK2 POGK PAN2 PARP16 SETD1A SLC38A2 STARD10 SRRM2 GKAP1 PRIMPOL ATF4 SETD2 VPS54 KYAT1 FIBCD1 P2RX7 C3orf62 ZNF577 ACTL6A PNISR KAT6B ZNF672 TUT4 LZTR1 PLPP4 SPACDR SYNDIG1L DHODH PHF1 WHAMM GPER1 TBX15 MAML1 SCRIB RBM14 ZNF688 DGAT1 SPECC1 ZBTB16 BMP1 AGFG2 ITSN2 BRD3 IFT140 EP300 TRRAP BCL6B LRRC37A2 ZNF785 ADGRG2 MUC20 KMT2B GOLGA3 B3GNT8 ROCK1 SAMD1 PLEKHH3 APOM TBX6 QRICH2 ZFTRAF1 SLC12A7 ZNF565 IRF3 RNF122 MBD3 IGF2 ZFP41 CDT1 TP53I3 SH3TC1 BAZ1B CFAP53 RABL6 EPOR ZNF598 RADIL RCC1 TMCC2 MAP4K1 PIGP PRKD2 XRCC3 CNOT3 AKR1C2 U2AF2 SAFB2 TCAP HIRIP3 KIF13A MORC3 COL27A1 STK32A ZNF592 KAT2A PGAM2 TEX22 HIF3A ADAMTS2 NFKBIA ZCCHC14 COL5A3 MPRIP SNRNP48 BCAT2 FMNL2 TPM2 BCAR1 ARL17A C5AR1 GIGYF1 TCF7L1 RBM33 LRRC61 SLC35E3 SRF RGL3 ZBED4 FAM50A KIF19 WDR6 HSD17B1 CASP8AP2 PPP1R16A SIPA1L3 GAB1 CEP162 KHNYN ALOX12 CDK2AP1 DRC10 MXD4 DOT1L NOL12 APBA3 NCKAP5L MSX1 NR2F1
Column: media-2.xlsx-intersection_genes_up-UCKL1
Caption: and 2,563 downregulated genes relative to CTRL cortex (p-value < 0.05) (Figure 2AB and **Supplemental Table 2**)  Supplemental Table 2.- Differentially expressed genes in each cortical location from AD donors vs. CTRL cortex

Genes (488): CCNC LEPROTL1 GREM2 LNPK GUF1 IL1RAP EIF4E2 CAMK1G SEC31A DHX35 SPTAN1 PSMD6 NUDCD3 ASB8 CALM3 PDHA1 PPA2 SELENOF XRCC5 MRPL1 DLD NAPA PLAGL1 YTHDF2 SMIM24 AP2M1 SLC25A3 SCFD1 COPG2 MAP3K13 NARS1 NAP1L2 AAMP KYAT3 ALG5 OXCT1 PPIA PFN2 ACAT2 PEF1 PCYOX1L POLR2A PRDX5 GLO1 ANXA7 SUCLG1 PRKDC TXNL1 SELENOT REEP5 PPP2R1A FH HEATR5B MDH1B YWHAZ MAK16 TMEM135 FAM174A GET1 GMPS CD99L2 HK1 ATAD1 WBP2 VPS4B GRB2 CPSF3 MFSD8 CIRBP ATP5F1A IFI6 PSMD14 NRSN2 RRAGA ATP5F1D KIFBP FREM1 SMIM10L2B ABRACL CDC42 COX5A EBNA1BP2 EMC4 MYL12B CUL2 OLA1 CCDC43 EPHA4 CLTC ATP5PO ATP5F1C OR2L13 GAD2 KGD4 PPME1 FARSB LYRM9 MRPL54 DHX57 PJA2 SLC35B1 FAM162A RTF1 BPNT1 VSTM2L ACTR8 DNM1L ATP1A1 VPS8 PAM NDUFS1 LTN1 VPS11 SAPCD1 PRKAR1A EXOSC9 NDUFA5 PRDX2 MRPL9 MSMO1 PITPNA PLK2 DYNC1LI1 ARL1 RPH3A RAB4B NDUFA6 CAPNS1 SUSD1 LAPTM4B GABARAPL2 HPRT1 MSC BZW1 SUMF2 LCLAT1 SQLE TSPAN7 PSMC1 ARMCX4 COPS4 SLC19A2 DNAJC19 ARF5 PRPF19 PSMA4 GOT1 H3C1 SLC25A5 KRR1 GOT2 SEH1L GALNT11 BRAF RLIM ACTG1 NIPSNAP1 MRPS21 ZFP37 BMPR2 GDI2 MRPL13 LCMT1 OTUB1 VAMP4 SC5D TAF9B MRPL44 MCTS1 CDC123 PNPLA8 NDUFC2 PWP1 DDX24 MPPED2 UNC13C ATP5PB RAB2A ICA1 ACTR2 MRPS22 ZNF441 RAN VDAC3 VWA7 PLEKHB2 WDR77 MMUT ARF1 PNKD TUFM NUP43 ARF3 NREP PCSK1N GAD1 RDH11 SPINT2 TSPYL5 NDUFA7 RMND1 NHP2 SNRPB ABCE1 HINT1 AARSD1 MAGED2 ABHD10 TPI1 CYP51A1 CNOT7 TRAPPC9 TSNAX TIMM17A ARMCX5 WARS1 ATP6V1G1 PAIP2 HPF1 ANXA6 APLP2 DNAJA2 ISCU RAB7A DDB1 PHYH MAGED1 PSMB3 PAFAH1B2 ZNF250 BDNF SKP1 CRY2 ATRN ZNF385D MDH1 MEAF6 CYC1 SRSF2 COXFA4 H2AC8 PSMC5 TXN ATP6AP2 G3BP2 IMMT CDC7 TXNDC9 ZCCHC17 PSMB2 MRPS18A XRCC6 MMADHC UBLCP1 PFDN1 AP1S1 GPR3 EAPP MRPS27 SNRPD1 USP5 BABAM2 OPA1 STXBP6 PSMC3 ATP5IF1 VGF PCDH20 AMN1 DPY19L1 UQCRQ MKRN2 ACLY C11orf58 PRMT8 DYNLT5 RGS4 ACSL6 ARCN1 STX1B NDUFB5 GUCY1B1 TIMM23 TTC8 LSM5 DPP8 SPAG7 FECH F3 SPG7 EIF4H TSPAN5 TMEM260 UBE2E3 PCYOX1 CAMK2G BEX2 ARPC4 CCK DSTN STT3A NDUFAB1 RAB14 NEDD8 TMX4 FARSA BOLA2 RUNDC3B PCMT1 MTX3 PPT1 EIF2S1 SGTB COPS6 PSMB4 SLC39A10 STOML1 MBTPS2 SDHB HSPA13 RAB11A EXOC1 SV2A GSS TPGS2 NIPSNAP2 DNAJC10 OR2M3 OSTF1 KCNS2 GPD1 NDUFV1 NAPG SNRPA1 SLC30A9 EPRS1 HMGCR ACADSB TMEM14A PSMA2 SDHA ACTR10 COPS8 MEST SKIC8 FEN1 PEX19 TAF1B ATXN10 MRPS23 DCTN2 KPNA2 ENTPD3 AIG1 C15orf61 GGH NSG1 FDPS TMX3 ATXN7L3B RANBP1 NRN1 ATP6V1F NDFIP1 COA7 USP11 MYG1 LRPPRC POLR2B PANX1 STX12 PLAA CHP1 COX6C GPX4 NCALD UBE2N AP2A1 CHCHD2 LANCL2 MRPL16 GPCPD1 PDE10A SCN11A ATP5F1B MORN3 CNTNAP2 ZNF10 SUPT16H RBBP9 TBC1D9 BTBD10 SLC25A40 FIBP CDC50A VAPB MRPL32 ARPC3 GSTO1 SLC16A14 ANAPC13 CHMP1B DDHD2 YIPF3 VPS25 ARL4D MDH2 BEX3 TRAPPC11 C5orf22 GDI1 GABRD IDI1 NDUFB8 MORN4 GHITM OPN3 NME1 GNG3 UAP1 DNAJB14 TTC5 ABI2 TPST1 RAB18 SUCLA2 VCP RBM3 NDUFB10 TMEM150C COPG1 GPRASP2 ATP5PD AP2B1 PSMC2 AFG3L2 HSD17B12 PNPO BEX5 HMGCS1 RTCB NDUFB1 UQCRC1 KLHL11 PKM PCDHGC5 FUNDC1 SUB1 ATP5MC3 PSMA6 CPLX1 RRM1 ATP6V1D NAA20 MRPL30 PSMD1 HNRNPH2 PDHB PSMA5 EIF6 DNAJC11 UCHL5 MRPL28 ATP6V0B MAPRE3 STAT1 PGRMC1 EPHA3 MCM4 MPC2 NNT ALDH5A1 ACTR1B FBXO21 SCAMP1 MOAP1 ATG5 COPS3 OAT MED6 PPP1R2 ATP6V0C IARS1 NRIP3 TM7SF2 PLCXD3 DDX1 ARL6IP1
Column: media-2.xlsx-intersection_genes_down-GSAP

Genes (317): MT-ATP6 PPP1R15B MOB3A ST6GALNAC6 ADIPOR2 REPIN1 PAPSS2 ZIC5 FLT4 ARHGEF15 SELENON FNDC3B GATA2 MAVS ZIC3 SCRIB CLEC2B MT-ND4 IRAK1 DCAF7 NHERF2 BNIP2 MEPCE BCL2 AUTS2 ZNF516 FOXF2 RAMP2 PALLD CTDSP2 MT-ND2 MLLT1 RPS16 RXRA NPRL3 XPNPEP3 GATAD2A ITPRIPL2 MED13 OTUD7B GNG11 SHKBP1 ST6GALNAC3 TTC23 PLIN4 GIMAP8 OCLN HSD3B7 IHO1 RAPGEF1 FTL NT5DC2 RBM38 MCRIP1 KCTD11 TCAP NFYA PTPRB KIF1C MSX1 ZNF358 SLC30A1 NFATC3 MKNK2 GAS2L1 VSIR NATD1 CSNK1G2 HNRNPUL1 TCF7L1 CSF1 KLF6 GBP3 ALDH4A1 ATXN1L DOCK9 RFTN2 SASH1 RNF114 SHC1 SLC2A4RG NACC2 MAPK4 SLC4A2 EMC10 MAZ ERGIC1 PHF21A TMEM204 RPL18A FGD5 SHE DLL1 NES MYORG EHD4 RPL28 ABHD4 LRATD2 TSPAN14 BCAM MOB3B OAF MT-CO2 GIMAP4 PAX8 DIPK2B TNIP2 MT-CYB SLC3A2 TGFBR2 ATL3 TNFRSF1A WSCD1 STARD3 CHDH ELK4 USHBP1 TRIM41 CD59 EPAS1 VASH1 MARCHF8 VSTM4 ST6GAL1 CREBBP AKT1S1 DVL1 TNFSF10 CFLAR MTSS2 HEBP2 KIAA0040 TFE3 PCBD1 LRP5 SPEN CCDC90B GDF11 WNK1 TPT1 TENT5A KLF15 MT-CO1 MT-ND4L ID3 UBTD1 KIF5B MXD4 MID1 EGLN1 CCDC102A MT-ND3 MAMDC4 ZC3HAV1 SYNE2 MFSD2A HDGF FCGRT BAG3 EFNB1 ETS1 CGNL1 ATP11A RPS6 GNA12 MORC4 PRKD2 PAK4 SQSTM1 MOB3C BBX PABPC4L SLC35F6 DCAF12 IRF2BP2 MTCL2 FOXC1 KTN1 PELI2 C2CD2 ROBO4 TRIM56 ANKRD40 NIBAN2 CDK2AP1 ITGA10 CYB5R3 HVCN1 MAP4K4 SAMD4B CEP104 TRIM8 GPT2 SMG5 BRMS1 PPP2R5A KMT5A MT-ATP8 BST2 ZNF768 TAL1 IGF1R FAM120A B4GALT2 SPECC1L PLOD1 STOM USP6NL CMTM6 CDA NECTIN2 PXDC1 ABCB1 TMEM123 INPP5K GARRE1 CBFB TNFAIP8 KLHL21 MAPKAPK2 PKN1 ADGRF5 CCDC69 POU3F3 MTA2 MXI1 RPS27 BACE2 RDH10 SYDE1 NOTCH1 ZCCHC14 GLIS2 UBXN2A SMO MT-ND1 EBF1 TNFSF12 PPM1F MEX3C NEDD4 ABL1 ZIC2 DPP9 ATOH8 RPL39 CTBP2 EVC2 IFI27 CDK2AP2 H2BC21 FOXN3 GIMAP6 RPLP1 YKT6 CAVIN1 ABCG2 TP53INP1 PEA15 AFF1 PEAR1 SQOR POLR3H MLEC PHF10 VPS37B EPHX1 MGLL LMO2 ZNF142 SGMS1 MBD3 MT-ND6 WWC3 ARFGAP3 WDR45B CSF2RB RPS19 DFFA HSPA12B MCL1 ZNF423 ITM2A NXN TMOD3 CASP10 NEK7 ENG TLCD2 SZRD1 ANAPC16 REST MT-ND5 SWAP70 MAP4 FEM1A PALMD UBALD2 BRI3 ZNF319 ATF4 ZFTRAF1 FGFRL1 ARHGEF10 CERS1 ZNF701 FOXO4 RILPL2 IFITM2 CCND3 NFKB2 GNAI2 IL6R PTPN14 ZNF24 ITGB5
Column: media-6.xlsx-intersection_genes_up-FOXJ1
Caption: were unique to Aβ plaques, peri-plaque, NFTs, and distant locations, respectively (Figure 5AB and **Supplemental Table 6**)  Supplemental Table 6.- Differentially expressed genes in APOEε4/ε4 vs. APOEε3/ε3 AD donors in each cortical location

Genes (357): KRT222 VAMP1 ASNS RAB3A CACNG8 SRP54 HMG20A MADD CCDC39 RNF128 DRP2 HERC1 ADAM23 OAT ICA1L SEMA3A ATR GABRB2 PCYOX1L TRANK1 HECW1 CNTNAP5 ABCC8 NPTN EPB41L3 PAK1 GRIK2 PNMA3 AGBL4 PSMA5 SV2A G3BP2 ENO2 TTC8 KALRN FGF14 ATP2B1 ERICH3 RASAL2 ADGRB3 FGF9 UCHL1 GPATCH2 RCOR3 DNM1L CLSTN3 AMPH ELOVL4 HERC6 STMN2 GPI DOP1A CLGN C2CD5 BTBD8 AHI1 PNMA8A GRIA3 LANCL1 EID1 SCG5 ACAT2 WDR75 RABGAP1L DDX24 DDX1 YTHDC2 YWHAH PPL LRRTM4 LRRC49 ATP5IF1 CDC40 YPEL4 ATP1B1 WASF1 ARMCX4 VSNL1 CRYM CASD1 UNC79 PRMT7 CACNB4 STAT4 EBNA1BP2 SNCB LMO7 GABRG2 SLC24A2 PARP2 DMXL2 NEK10 EXOSC9 GOLGA8A CSMD3 CDH18 PREPL DNAJA2 CHGB SPOCK1 FAM3C TAFA2 ACADSB STXBP1 NCR3LG1 CDKL2 ISCU POLR3F STXBP5L NBEA UCHL5 TARBP1 CAMTA1 PPME1 GRIPAP1 BCLAF1 TMX3 ATL1 ICA1 SLC25A12 RAB2A ACTL6B ABCG4 CNTNAP2 MAGEE1 ARHGEF3 GABRA1 SV2C AACS PPP3R1 NEFM GOLGA8B TUBB3 OSGEP SULF1 PCSK2 BEX5 SLC4A8 OTUD3 DPY19L2 MDH1 HNRNPH2 SKP1 KCNQ5 SSX2IP SULT4A1 GDPD1 PCDHGC5 HNRNPDL NAP1L5 SCN1A SYT1 TUSC3 SLC23A2 MON2 REEP1 CMSS1 KCNH5 FGF12 PRKCI SCN8A NDFIP1 KIFAP3 HOOK1 CPNE9 SOSTDC1 PLK2 EML6 GDAP1 YWHAZ UNC80 RUFY3 GRIN2A MCF2 STRBP ANKMY2 SLC8A3 BEX2 RGS4 COX6C ATP6V1E1 NIT2 TUBA8 SCN2A PPIP5K2 OXR1 NUP93 PRPF19 DDI2 GOT1 MRPS25 NDUFAF7 SNAP25 RGS7 DNM1 PNMA2 MEF2C ATP6V1D TCEAL6 NSF PJA2 MPP1 SUCLA2 FZD3 ATG2B KCNIP4 HMGCR UGGT2 FSTL5 ZNF273 ATP6V1G2 HARS1 C9orf72 NECAP1 DYNC1I1 DOP1B ABCA5 BEX4 CACNA2D3 CAPS2 SACS TCEAL7 SDHA GRIA4 PRPS2 TAGLN3 RELCH GPR158 PMS2 LRP12 SCG2 PRMT8 GABARAPL1 NMNAT2 STMN1 SLIT2 CFAP221 ATP6V1B2 NREP RASGRF1 HLTF CALM2 BZW2 DCLK1 PSIP1 SNURF NUP42 PNMA8B ORC2 ADAM22 MACROD2 PHTF1 CCDC14 BEX3 CKMT1A GRIN1 AASDHPPT CD47 PDHA1 GLB1L3 ZNF280D SYT2 MYEF2 FAM234B SUGP2 ZNF804A TMEM67 OPA1 PPP1R2 YWHAB PEG3 NARS1 STX1B MFN1 FLRT3 TTC33 LRRC40 AMER3 AGK SLC6A15 LRFN5 VDAC3 TCERG1 CDH12 SLC4A10 MAP7D2 DCX FN3K SERPINI1 CSRNP3 TCEAL5 MAPRE3 SLC8A1 NEXMIF RBFOX1 CHGA CSMD1 GPHN DHX35 NAP1L2 NDUFA10 ZDBF2 GRIA2 CKMT1B GRIP1 RNMT GAD2 CDC7 TTC21B NSG1 SLC16A7 NME1 RTF1 BEX1 ATP1A3 FARSB KIF3A NEFH NIPAL2 CALY ZNF25 NAP1L3 RPGRIP1L PCDH11X XRCC5 RLF EPM2AIP1 ATP8A2 GOT2 CADPS INA NRXN3 PRRT2 TMEM14A NAPG TUBA4A NQO2 CLASP2 USP33 BTF3L4 LGALS8 TBC1D30 SETBP1 TCEAL1 GSTA4 TRAPPC6B ZNF711 TRMT9B FAR2 DDHD1 PDZD7 SRRM4 AARSD1 SYP NOVA1 GPRASP1 GPR137C
Column: media-6.xlsx-intersection_genes_down-CORO6

Genes (83): PARP9 SLFN12L SAMD9L CSF1 XAF1 HELZ2 CLEC7A SCIMP HERC6 BST2 RNF213 FCGR3A DHX58 ISG20 CMPK2 FGL2 TRIM25 LGALS3BP TRIM5 PDCD1 ZNFX1 EIF2AK2 DDX60 OAS2 GBP6 STAT1 OGFR LPL EPSTI1 IRF7 CCL8 P2RY12 PSME1 IRGM AXL PML IFIH1 IFI35 LY6E GBP2 CST7 SLFN11 PARP12 TRIM61 FTH1 IFIT1B C4A OASL TOR3A B2M MX1 IL18BP SHISA5 RTP4 SDC3 RIGI TNFSF8 IFIT2 PARP14 IFIT3 NAMPT NLRC5 SLFN5 SP110 ZBP1 PRR5L ADAR USP18 SP100 CCL2 DCK IFI27 STAT2 TRIM14 CD74 PHF11 UBE2L6 CD72 IFI16 IFITM1 RSAD2 OAS1 CYBB
Column: media-8.xlsx-Gene_Sets-De_Strooper_IRM
Caption: from the Aβ plaques and NFTs vs. normal-appearing CTRL cortex comparisons (Figure 6A and **Supplemental Table 8**)  Supplemental Table 8.- Results of the Gene Set Enrichment Analysis (GSEA) of relevant published signatures

Genes (64): NFASC FAS GOLM1 IQGAP1 CTSH RHOC CH25H FCER1G STAT3 LY86 GAP43 LAPTM5 PARP3 CD44 JUNB SH3BP2 LGALS3 GPX1 PARP9 UCP2 LGALS1 ARHGDIB MCL1 ACTB RIGI PLCE1 LGALS3BP CYB5R3 SERPING1 STK3 PSME1 ZNFX1 PARP14 RHOJ PLEK TIMP1 IRF9 MOBP IFIH1 CDKN1A NFIL3 IFI44 CEBPB B2M ATF3 DST CEBPD HAVCR2 OSMR A2M RPS4X AHNAK CSF1 STAT1 CPNE8 VIM C3 GFAP HSPB1 FLOT1 GPNMB STAT2 CTSS IFIT3
Column: media-8.xlsx-Gene_Sets-Serrano-Pozo_Astro_PAN_Up

Genes (21): TIMP3 AHCYL1 FZD2 RAB30 ARHGEF9 CDH10 SQLE ELOVL2 PPARGC1A APLN TLCD1 GLRB HMGCS1 ACSS2 FUT9 TTPA INSIG1 NSDHL IDI1 PTPRD BBOX1
Column: media-8.xlsx-Gene_Sets-Serrano-Pozo_Astro_PAN_Down

Genes (193): BECN1 NRG1 PPP1CA KCNJ11 SOD1 S100B IL18 CDK1 GAP43 GAD1 MMP3 PRKN FASLG AKR7A2 CLTA PEA15 E2F1 FKBP1A APP SERPINE1 CSNK2A1 ADORA2A MFGE8 CLU CDKN2A MAPK8 ANK1 CPE PSEN2 S1PR3 MT1A PTGS2 PRKDC AQP4 FAS PRDX6 PPP2CA TSPO A2M CR1 CTSD EEF1A2 SCARB1 CLTB MYCN IL33R MYC MMP1 CLDN5 HGFAC ESR2 ALDH1L1 CYP46A1 GLB1 FLNA HEXA GLUL NOS2 IL33 NFATC2 PADI2 TNF CHI3L1 IGFBP3 FYN HTR2A APOC1 IDE CCL4 SYVN1 CEBPD EPHX1 KCNIP3 CAV3 NFATC4 CTSL RBL2 MAPT IL6 IDO1 CALB1 GRM5 KIF21B NOS3 HSPB2 IGF1R CRYAB APOD MAPK3 HGF SERPINA3 CASP1 CTSB CCL2 TGM2 CTSH IGF2R HAMP DRD5 CETP CASP3 HSPB8 PPP3CA BACE1 LDLR SLC1A3 PTEN CCNC S100A6 CHRNA7 CDK7 CAPN10 APOA1 YY1 ESR1 MAPK14 APOE HSPB6 TXN H2AX NES PSEN1 FGFR1 SRR NFE2L2 SOD2 BCL2 CD44 CDK8 SHC1 MT3 FGA S1PR1 SLC1A2 TGM1 ETS2 PREP FGF2 CLDN2 CLDN11 CXCL10 AQP1 KCNN4 FOXO3 RELA CXCL12 AGER VIM HPGDS LOX EGR1 APC SCG3 ITIH1 TGFBR2 FGF1 CALB2 ICAM1 AEBP1 PLAU HSPB1 EDN1 MPO CHAT DCX C3 IGF1 SLC6A11 MME MAPK1 HOOK2 DRD3 HSPG2 PARK7 MAOB PLA2G4A RB1 CHRM1 GMFB IL1B SLC40A1 GSK3B TP53 GFAP MT2A NOS1 CD68 HMOX1 TGFB2 PTGES TGFB3 AMY2A LRP1
Column: media-8.xlsx-Gene_Sets-Serrano-Pozo_ADRA

Genes (88): PNISR GRAMD2B TOB1 NACC2 SIRT1 ZBTB16 LRP4 PXDC1 FKBP5 MID1IP1 ITPKB PLOD2 SPEN CFLAR TRPS1 SCIN SYNM ZBTB20 EZR CTSS KAT6A CEBPB SGK1 FAM107A TOB2 EMP3 EBLN2 S100A4 VCAN HCLS1 C3 PABPC1 TMEM47 FCGR2A CSRP1 FOXO4 KCNE4 BCL6 ITGB2 CXCR4 MXI1 TBL1X TCF12 NFKBIA MSN SRRM2 ZBTB1 NBPF1 MT1H CTSH FBXW4 SORBS1 GFAP ITPRID2 DCLRE1C LARP7 KANK1 PELI1 WASF2 BTG1 GJA1 RNASET2 SLCO4A1 SASH1 TJP2 CEBPD MS4A6A TRIP10 S100A10 IL10RA TLR5 YBX1 SPARC VEZF1 AEBP1 SERPINB6 CHD9 HNRNPF THOC2 MT1F ZNF217 PTTG1IP SERBP1 BAZ1A STAG1 DDIT4 TRIM8 CSF1R
Column: media-8.xlsx-Gene_Sets-Das_PAN_Up

Genes (45): PAFAH1B1 MRPS35 ATP6V1G2 B3GALNT1 DLG3 ACTR6 COPS5 TM7SF2 PDHB MSH2 CHL1 DNM3 CDKN3 UQCRQ AUH ORC3 STYK1 PSMA1 ATP5MF PTP4A1 JPT1 NDUFA7 ACTR10 PEX7 TMEFF1 NDUFB8 TCEAL4 CGREF1 ITFG1 MAGED1 CDKN2D TUBB4B GOLT1B MCM4 SNX10 TUBB3 ITPA TUBA1A UQCRFS1 MPPED2 SPCS1 TAF9 FIBP MYG1 BEX3
Column: media-8.xlsx-Gene_Sets-Das_PAN_Down

Genes (84): STAU1 SPARCL1 HTR2A RIMS2 NRXN3 GABRG2 PRKAR2B NCS1 NPTXR EPHA4 CNIH2 SNCA PPP1R9B BSN GIT1 AKAP12 PNKD SV2A CANX ATP1A3 PLCB1 LRRC4B RAB10 NEFL SLC8A2 ACTB GRIN2B EPS15 DNAJC5 PRKCE PTPRF EIF4E PPP3CB APP RAB7A STX1B SLC6A17 ATP2B2 NRN1 GAP43 SLC6A8 UNC13A ADGRL1 YWHAE NSF ADD2 SNAP91 CDK5R1 DOC2A PCDH17 CACNG3 YWHAZ CRKL NAPB GABRA1 SPTBN2 ABR KCNB1 SYN1 GRIN2A SCN8A SV2B ADCY1 MYO5A SYN2 CLSTN1 ARHGAP44 GRM5 NLGN2 ACTG1 NRCAM STXBP1 CDKL5 KCNAB2 SNAP25 SYT1 AP2B1 CTNND2 CLSTN3 PRKCG CALY GLRA3 CNTN1 PACSIN1
Column: media-8.xlsx-Gene_Sets-Cobos_Tangle

Genes (40): CDC50A POFUT2 PLOD1 TAP1 TMEM59 GPR155 SLC16A14 CCND3 FILIP1L SLCO2B1 SARAF DNAI4 SRPX2 FAM234B TNFRSF10C NCSTN H2AJ JCAD CLSTN2 SRPX PDLIM1 KIAA1671 ARRDC4 PAM DHRS7 SMCO3 RND3 CLDN1 PTCHD4 STAT1 DNAI3 TNFSF13B DIO2 ELMOD1 BLCAP CHPF2 SAMD9L LRP10 SLC9A7 LDAF1
Column: media-8.xlsx-Gene_Sets-Gorospe_SEN_Up

Genes (17): H1-4 CDCA7L CBX2 PTMA FBL TMSB15A H2AC21 ITPRIPL1 CBS ANP32B H1-1 MCUB LBR NIBAN1 H1-3 PARP1 SSRP1
Column: media-8.xlsx-Gene_Sets-Gorospe_SEN_Down

Genes (22): RB1 MDM2 ETS2 E2F3 ATM CDK4 SATB1 CDK6 CDKN2D TP53 ETS1 CCNE1 CHEK1 RBL2 CCND1 CDKN1A E2F1 CDK2 TWIST1 BMI1 CDKN2A CHEK2
Column: media-8.xlsx-Gene_Sets-Orr_SEN_Canon

Genes (48): IFNG EGR1 IRF5 CDKN1C IGFBP7 PLAU MAP2K3 MYC GADD45A CDKN1B SIRT1 MAP2K1 IRF3 SOD2 CDC25C CREG1 PRKCD NBN TGFB1 MORC3 TP53BP1 CITED2 CDKN2C NFKB1 IGF1R IRF7 CCNB1 IGFBP5 NOX4 ABL1 ING1 IGF1 RBL1 PCNA HRAS ID1 TERT TERF2 IGFBP3 MAP2K6 CDKN2B GSK3B AKT1 MAPK14 SOD1 ALDH1A3 CCNA2 PIK3CA
Column: media-8.xlsx-Gene_Sets-Orr_SEN_Init

Genes (44): TBX3 MMP3 SERPINE1 CXCL2 VEGFA FGF2 VIM SERPINB2 IGFBP7 TIMP1 GLB1 COL1A1 CXCL8 IGFBP4 TNF MMP1 CCL8 CD44 IL11 CCL5 FGF7 COL3A1 TIMP2 TGFB1I1 MMP10 CCL20 LMNB1 IL1B FN1 CXCL1 IL6 CALR IGFBP2 CCL2 VEGFB SPARC NFIA TBX2 IL1A MMP12 PLAUR CXCL5 AKT1 PTEN
Column: media-8.xlsx-Gene_Sets-Orr_SEN_Resp

Genes (225): ING1 HJURP SYK RUNX1 LEO1 ID1 SOX2 CXCL1 NEK6 IRF5 CENPA RB1 AGT ASPH SENP7 CKB SIK1 EWSR1 MOB3A HIVEP1 SMURF2 EPHA3 GNG11 PDPK1 SREBF1 AKR1B1 FXR1 SRSF1 ALOX15B PATZ1 RAF1 LGALS3 CBX7 BLVRA DDB2 CSNK2A1 SMARCB1 ITSN2 MAP2K6 SMARCA4 IL1A G6PD BRCA1 SERPINE1 SOCS1 TACC3 ZFP36 BRD7 MECP2 RSL1D1 ERRFI1 IGFBP6 TNFSF13 ABI3 SRC SUPT5H RAD21 CDK6 RNASEL GATA4 HRAS AR PDZD2 FBXO31 PRMT6 ACLY CDK1 CCN1 P3H1 HMGB1 MAP2K3 SFN PPM1D STK32C XAF1 SPOP CAVIN1 TP53 ING2 HK3 HSPA5 TOP1 PLA2R1 PIK3R5 PIM1 SORBS2 POT1 NFE2L2 PBRM1 IRF7 ETS1 MAGOHB ETS2 TLR3 SOX5 PSMB5 PSMD14 PMVK CTNNAL1 TMSB4X CCND1 AXL PPM1B TYK2 SLC13A3 CSNK1A1 ID4 AAK1 CDK2AP1 MAD2L1 BMI1 HDAC4 E2F1 VENTX MXD4 SGK1 HSPB2 SMG1 LIMA1 NR2E1 SP1 MAPK14 IRF3 WWP1 TFDP1 GRK6 MVK DUSP16 USP1 YAP1 BHLHE40 CEBPB PIK3C2A TXNIP MAP2K2 HEPACAM NUAK1 MAPKAPK5 SIN3B UBTD1 MAP2K1 MDH1 MAP3K6 CDKN1A SOD1 ITGB4 PRKCH MCL1 ASF1A DHCR24 GLB1 WRN ATF7IP CDKN1B PEX19 HDAC1 ITPK1 VEGFA CAV1 BTG3 IGFBP3 IGFBP5 FOXO3 PDIK1L DHX9 AKT1 MAP2K7 FOS STK40 NOTCH3 ZNF148 KDM5B ATM MAP4K1 PKM MYC PRKCD NTN4 GAPDH TXN BCL6 SPIN1 BAG3 SNAI1 DUSP3 NEK1 PDCD10 DEK FOXM1 ARPC1B OTX2 CDK4 PAK4 TBX2 PML NDRG1 NADK TRIM28 TGFB1I1 ITPKB NEK4 TERF2 SIRT1 KCNJ12 PRPF19 NINJ1 DPY30 CDKN2AIP MAGOH MYLK CDKN2B CIP2A WT1 PTTG1 CHEK1 MAP3K7 AURKA PEBP1 FASTK ZMAT3 PCGF2 MORC3 STAT5B EZH2 RBX1
Column: media-8.xlsx-Gene_Sets-Zhang_SEN

Paper: PMC10055287
